Paper: PMC6554673
Source: Rummagene, which extracts columns of genes from supplementary tables. Genes are given as human symbols even where the study used another organism, and not in the table's order.

Column: EMMM-11-e10092-s003.xlsx-All_proximity_molecules-Dataset_EV2_Summary_of_molecules_in_direct_association_with_analytes_in_up-down_state
Caption: are presented as a heatmap showing the Log2 fold change. For exact P‐values, see **Dataset EV2**  Dataset EV2  Click here for additional data file
Genes (6): CCL2, CCL5, IL10, IL27, IL5, LIF

Column: EMMM-11-e10092-s003.xlsx-All_proximity_molecules-Unnamed_1
Caption: are presented as a heatmap showing the Log2 fold change. For exact P‐values, see **Dataset EV2**  Dataset EV2  Click here for additional data file
Genes (975): A2M, ABCA1, ABCA6, ABCG1, ABLIM3, ACAA2, ACACA, ACKR1, ACKR2, ACKR4, ACP5, ACTA2, ADGRE1, ADGRE5, ADIPOQ, ADM, AFP, AGER, AHNAK, AHR, AHSG, AICDA, AIF1, AK3, AK4, AKT1, ALCAM, ALDOA, ALDOC, ALOX5, ALOX5AP, ANGPT1, ANKRD40, ANKS1A, ANXA2, ANXA6, AOC1, APC, APCS, APOB, APOL1, APP, ARAP2, AREG, ARG1, ARG2, ARID1A, ARNT2, ARRB1, ARRB2, ASNS, ASS1, ATF4, ATP1B1, ATXN1, B2M, BAD, BAG4, BATF, BAX, BCAR3, BCL2, BCL2A1, BCL2L1, BCL3, BCL6, BDKRB1, BDNF, BGLAP, BIRC2, BIRC5, BMP2, BMP6, BMP7, BMPR1A, BNIP3, BNIP3L, BRD2, BST2, BTK, C16orf89, C5AR1, CA4, CALCA, CAMK4, CAMP, CAPN2, CASP1, CASP3, CASP4, CASP5, CASP6, CASP7, CASP8, CASP9, CCL1, CCL11, CCL16, CCL17, CCL18, CCL19, CCL2, CCL20, CCL22, CCL23, CCL26, CCL27, CCL28, CCL3, CCL3L3, CCL4, CCL5, CCL7, CCL8, CCNA2, CCND1, CCND2, CCND3, CCNE1, CCNH, CCR1, CCR2, CCR3, CCR4, CCR5, CCR6, CCR7, CCR8, CCR9, CCRL2, CD14, CD163, CD163L1, CD1A, CD2, CD209, CD24, CD274, CD28, CD34, CD40, CD40LG, CD44, CD55, CD63, CD68, CD69, CD72, CD74, CD79A, CD80, CD83, CD86, CD9, CDC123, CDC37, CDC42, CDC45, CDC6, CDH1, CDH13, CDH5, CDK4, CDK6, CDKN1A, CDKN1B, CDKN2D, CEACAM1, CEBPA, CEBPB, CEBPD, CFHR2, CFLAR, CHAT, CHEK2, CHI3L2, CHMP1A, CHST12, CHUK, CIITA, CISD1, CISH, CITED2, CKAP4, CKLF, CLCA1, CLDN1, CLDN5, CLEC2B, CLEC6A, CLEC7A, CLTB, CNTF, COCH, COL18A1, COL1A1, COL6A3, COPS5, CR1, CR1L, CREB1, CREBBP, CRELD2, CRH, CRIP1, CRKL, CRLF1, CRP, CSF1, CSF1R, CSF2, CSF2RA, CSF2RB, CSF3, CSF3R, CSHL1, CSRP2, CTF1, CTLA4, CTSB, CTSC, CTSE, CTSS, CTSZ, CTTN, CX3CL1, CX3CR1, CXCL1, CXCL10, CXCL11, CXCL12, CXCL13, CXCL2, CXCL3, CXCL5, CXCL6, CXCL8, CXCL9, CXCR1, CXCR2, CXCR3, CXCR4, CXCR5, CYCS, CYFIP1, CYP11A1, CYP11B2, CYP17A1, CYP19A1, CYP1A2, CYP1B1, CYP21A2, CYP26A1, CYSLTR1, DBH, DCAF11, DCN, DDAH1, DDX21, DENND11, DEPP1, DLG4, DNTTIP2, DPP4, DRC1, DSPP, DUSP1, DUSP5, DUSP6, E2F1, E2F2, EAF2, EBI3, EBP, ECEL1, EDC4, EGF, EGLN1, EGLN3, EGR1, EGR2, EGR3, EHF, EIF2AK2, EIF4EBP1, ELAVL1, ELF3, ELK1, ELL2, EMP1, ENDOG, ENO1, EOMES, EPOR, EPS8, EPX, ERAP1, EREG, ERO1A, ESR1, ETS2, EVX1, F2R, F2RL1, F2RL2, F3, FAAH, FABP4, FADD, FAM162A, FAS, FASLG, FBP1, FCAR, FCER1G, FCER2, FCGR1A, FCGR2A, FCGR2B, FFAR2, FGB, FGF1, FGF10, FGF4, FGF5, FGF6, FGG, FGL2, FKBP5, FLRT2, FMR1, FN1, FOLR2, FOS, FOSL2, FOXA2, FOXP3, FPR1, FYN, FZR1, GAD1, GADD45A, GADD45G, GAL, GALK1, GATA1, GATA3, GATA4, GATA5, GATA6, GBP2, GBP4, GBP7, GCAT, GCLM, GFAP, GFI1, GHRH, GK, GLIPR2, GNA11, GNA12, GNAI1, GNAI2, GNAI3, GNAO1, GNAQ, GPAM, GPCPD1, GPD1L, GPRC5B, GPT, GRAMD2B, GRIN2A, GRK2, GSK3B, GZMA, GZMB, H3C14, H4C3, HBE1, HBEGF, HCAR3, HDAC9, HDC, HEPACAM2, HES1, HES5, HEXB, HEY1, HGF, HIF1A, HIGD1A, HIPK2, HK2, HLA-A, HLA-B, HLA-C, HLA-DMA, HLA-DMB, HLA-DOA, HLA-DOB, HLA-DPA1, HLA-DQA1, HLA-DQB1, HLA-DRA, HLA-E, HLA-G, HLX, HMGA1, HMGCR, HMMR, HMOX1, HNF1A, HOXB1, HOXC9, HPGD, HPSE, HRAS, HSD11B1, HSP90AA1, HSP90B1, HSPA5, HSPA6, HSPG2, HSPH1, HTATIP2, HTR2B, IAPP, IBSP, ICAM1, ICAM3, ICOS, IDI1, IDO1, IER2, IER3, IFI16, IFI30, IFIT2, IFNA2, IFNB1, IFNG, IFNL1, IFNLR1, IFRD1, IGF1, IGF2R, IGFBP4, IGFBP7, IKBKB, IKBKE, IL10, IL10RA, IL10RB, IL12A, IL12B, IL12RB2, IL13, IL13RA1, IL13RA2, IL15, IL15RA, IL16, IL17A, IL17F, IL17RA, IL17RB, IL18, IL18BP, IL1A, IL1B, IL1R1, IL1R2, IL1RN, IL2, IL21, IL22, IL23A, IL24, IL27, IL27RA, IL2RA, IL2RG, IL3, IL33, IL33R, IL34, IL3RA, IL4, IL4R, IL5, IL5RA, IL6, IL6R, IL6ST, IL7, IL7R, IL9, INHBA, INPP5D, IRAK1, IRAK4, IRF1, IRF3, IRF7, IRF8, IRS2, ITGA1, ITGA2, ITGA4, ITGA5, ITGAD, ITGAE, ITGAL, ITGAM, ITGAV, ITGB1, ITGB6, ITGB7, JAK1, JAK2, JAK3, JAM2, JCHAIN, JUN, JUNB, KCNAB2, KDR, KITLG, KLF10, KLHDC2, KLRB1, KLRD1, KNG1, KRAS, LAG3, LAMP1, LAMP3, LARGE1, LBP, LCK, LCN2, LCP2, LEP, LFNG, LGALS1, LIF, LIFR, LILRB2, LILRB4, LIMK2, LIMS1, LMNB1, LMO7, LNPEP, LPL, LRP1, LRPPRC, LRRC8C, LTA, LTB, LUM, LY75, LYN, LZTS1, MAF, MANF, MAP2K1, MAP2K3, MAP2K5, MAP2K6, MAP3K1, MAP3K8, MAPK1, MAPK11, MAPK14, MAPK3, MAPK6, MAPK7, MAPK8, MAPKAPK2, MAT2A, MCM2, MCM3, MCM7, MEF2C, MEFV, MERTK, MKI67, MKNK1, MKRN3, MMD, MMP1, MMP13, MMP14, MMP19, MMP2, MMP3, MMP8, MMP9, MPO, MRAS, MRC1, MS4A2, MSN, MSR1, MT-ATP6, MT-CO1, MT-CO2, MT-CO3, MT-CYB, MT-ND1, MT-ND2, MT-ND3, MT-ND4, MT-ND4L, MT-ND5, MT-ND6, MTDH, MUC1, MUC2, MUC5AC, MX1, MYADM, MYC, MYD88, MYH7, MYH9, MYOG, NABP1, NACA, NAMPT, NANOG, NCF1, NCOR2, NDRG1, NDUFV3, NEDD9, NEK2, NFATC1, NFE2, NFIL3, NFKB1, NFKBIA, NFKBIB, NFKBID, NGF, NHERF2, NKX2-5, NMI, NOCT, NOD2, NOS1, NOS2, NOS3, NOTCH1, NPHS1, NPPA, NPY, NR3C1, NR4A3, NRAS, NT5E, NTMT1, NUDT3, OAS1, OCLN, OLIG1, OLIG2, OLR1, OMP, ORC2, ORC4, ORM1, ORMDL3, OSM, P4HA1, PAK1, PAK2, PALB2, PAM, PAPPA2, PAX5, PAX6, PCNA, PCP4, PDCD1, PDCD1LG2, PDCD2, PDE4B, PDGFA, PDIA6, PDK1, PDLIM1, PDZK1, PECAM1, PELI1, PF4, PFKP, PGM1, PGR, PHB1, PHGDH, PIGR, PIK3C2A, PIK3CG, PIK3R1, PIK3R5, PIM1, PIM3, PIN1, PKIB, PKM, PKN1, PLA2G2A, PLA2G4A, PLAAT4, PLAUR, PLCB3, PLD1, PLEC, PLEK, PMP22, PNP, POMC, PON1, POU5F1, PPARG, PPBP, PPIF, PRDM1, PRDX4, PRKCA, PRKCB, PRKCD, PRKCE, PRL, PRNP, PRPH, PRRC2A, PSAT1, PSMB4, PSMB9, PTAFR, PTEN, PTGDS, PTGS2, PTK2, PTK2B, PTPN1, PTPN11, PTPN2, PTPN6, PTPRC, PTX3, PXN, PYCR1, QSOX1, RAB21, RAC1, RAC2, RAF1, RANGAP1, RAP1GAP, RARRES1, RASA3, RASGRP2, RBM3, RBPMS, REG1B, REG3A, REL, RELA, RELB, RET, RGS16, RGS4, RHO, RHOA, RHOH, RHOU, RIPOR2, RNASE2, RNASE3, RNF128, RORC, RPE65, RPN1, RPS6, RPS6KA1, RRAS2, S100A13, S100A4, S100A6, S100A8, S100B, SAP30, SCARB1, SCEL, SCGB3A2, SCRIB, SDC1, SDC4, SDF2L1, SELE, SELL, SELP, SELPLG, SEMA4A, SERPINA3, SERPINB2, SERPINE1, SFPQ, SGK1, SH2D2A, SHB, SKA1, SLAIN1, SLAMF1, SLC11A1, SLC16A3, SLC1A3, SLC1A5, SLC2A1, SLC2A5, SLC39A8, SLC40A1, SLC6A4, SLC7A5, SLC9A3, SLFNL1, SMAD1, SMAD2, SMAD3, SNAP23, SNTB1, SOAT1, SOCS1, SOCS2, SOCS3, SOD1, SOD2, SORT1, SOX2, SOX4, SPATA20, SPCS2, SPP1, SPRR1A, SPRYD4, SPTBN1, SQLE, SRC, SRI, SRSF1, ST7, STAR, STAT1, STAT2, STAT3, STAT4, STAT5A, STAT5B, STAT6, STEEP1, STK39, STK4, SUPT6H, SYK, TAC1, TACR1, TAL1, TAP1, TAP2, TARP, TBX21, TBXT, TERT, TFCP2L1, TFRC, TGFB1, TH, THPO, THY1, TIMP1, TINAGL1, TJP1, TLR1, TLR2, TLR3, TLR4, TLR5, TLR7, TLR8, TLR9, TMEM158, TMEM176A, TMEM176B, TMEM97, TMF1, TNC, TNF, TNFAIP6, TNFRSF11A, TNFRSF11B, TNFRSF13B, TNFRSF13C, TNFRSF17, TNFRSF1A, TNFRSF1B, TNFRSF4, TNFRSF8, TNFRSF9, TNFSF10, TNFSF11, TNFSF13, TNFSF13B, TNFSF14, TNFSF18, TNFSF4, TNFSF8, TNIP3, TP53, TPI1, TPM4, TPMT, TRA2A, TRAF6, TREM1, TRG, TRIP6, TSC22D3, TSPAN7, TUBB2B, TUBB4B, TWIST1, TWIST2, TYK2, UBAC1, UBD, UCHL3, UCK2, UNC119, UPB1, UPP1, VASP, VAV1, VCAM1, VCAN, VEGFA, VEGFB, VEGFC, VIM, VIP, VTCN1, VWF, WASF2, WNT5A, WT1, XBP1, XCL1, XCR1, XRCC3, YAP1, YES1, ZAP70, ZBTB32, ZC3H12A, ZFP36, ZFP42, ZFP57, ZNF25, ZNF443, ZYX
